Paper: PMC11391310
Source: Rummagene, which extracts columns of genes from supplementary tables. Genes are given as human symbols even where the study used another organism, and not in the table's order.

Column: fphar-15-1448872.nxml-TABLE_1-Regulators
Genes (33): SIAH1, ITGB1, LHPP, CTNNB1, KCNH6, HNRNPA2B1, IGF1R, LDHA, TRIM44, HRAS, YTHDF2, NAP1L2, CLIC4, MC4R, ARHGDIA, ALKBH5, AR, ZFHX3, LEF1, MAP2K2, NKX3-1, YTHDC1, YTHDF1, KIF3C, DDIT4, PRSS8, PLK1, USP4, FTO, PRMT6, HMGCS1, MOB3B, METTL14

Column: fphar-15-1448872.nxml-TABLE_1-Target
Genes (9): CLIC4, THBS1, CD44, PLK1, USP4, SIAH1, MYC, HDAC4, LEF1

Column: fphar-15-1448872.nxml-TABLE_1-m6A_site
Genes (7): YTHDF1, IGF2BP1, HNRNPC, IGF2BP2, YTHDF2, HNRNPA2B1, YTHDF3

Column: fphar-15-1448872.nxml-TABLE_2-Name
Genes (9): WTAP, YTHDC1, ALKBH5, YTHDC2, FTO, YTHDF1, METTL3, METTL14, YTHDF2
